Paper: PMC4040146
Gene lists read by software from the paper's tables and supplementary files (Rummagene). Names were converted to human gene symbols, whatever the organism studied; row order is not kept.

Column: v1.xml-Table_1-Gene
Genes (29): ABCC9 SCN2B KCNE3 GATA4 SCN1B KCNJ2 KCNA5 GJA5 LMNA HCN4 KCNJ5 KCND3 NKX2-5 JPH2 RYR2 KCNE5 SCN3B KCNE1 KCNQ1 GREM2 KCNE2 KCNH2 NPPA SCN4B KCNJ8 NUP155 GATA5 GATA6 SCN5A

Column: v1.xml-Table_2-Nearest_genesymbol
Genes (9): KCNN3 PRRX1 PITX2 CAV1 SYNE2 MYOZ1 AOPEP ZFHX3 HCN4
